Paper: PMC11565805 (part 3 of 4)
Gene lists read by software from the paper's tables and supplementary files (Rummagene). Names were converted to human gene symbols, whatever the organism studied; row order is not kept.

Column: media-3.xlsx-DLAM_gene_sets-Unnamed_29
Genes (297): LIPA, EVI2A, PYGL, BLVRB, LGMN, LAMP2, TIMP2, GM2A, SLC11A1, TPST2, PILRA, FTH1, NAGK, MGAT4A, C5AR1, WWP1, SLC36A1, BEX3, HTRA1, TNFRSF1B, MBD4, HNMT, DNASE2, ADAP2, APLP2, NUAK1, PDE4DIP, FOLR2, APOC1, TMEM123, ABCC5, FNDC3B, ATP6V0E1, CD28, QKI, ATOX1, UBL3, HEXB, MYO9B, MFSD1, SLC7A8, MSR1, RNASE2, GGA1, SEC22B, CD63, NINJ1, TBC1D4, CERT1, ABCA1, SLC38A6, GNS, NICOL1, GLUL, MYO5A, IGF2R, NOP10, SDCBP, CPVL, RNF149, MAFB, GRN, MTUS1, NPC2, GPR82, HIF1A, DAB2, CRTAP, HEXA, PLA2G7, TTYH3, ASAH1, GNPDA1, SNX24, IQGAP2, SNX27, KLHL24, SPP1, GLMP, ATP6V0D2, GALC, LAPTM4A, ANXA6, SMPDL3A, WDR26, MMP14, IDH1, AAK1, ANOS1, SQSTM1, SGPL1, TGFBR1, GPNMB, MS4A7, SGK1, CTNNB1, LAMP1, PLD3, FAM20C, GCLC, HOMER3, CD36, TLR4, UBA6, LY96, RENBP, CDKN1A, NFE2L2, N4BP2L2, GSTO1, RAB13, LGALS3, SLC11A2, ID3, CTSZ, TPP1, VAT1, OSBPL1A, SRGN, PLIN2, CD68, NENF, RGL1, CTSA, SELENOP, RNASE6, PLXND1, KCTD7, CREBRF, ADAM28, ADI1, TPD52L2, SORL1, LHFPL2, SIGLEC1, ADORA3, SAMSN1, NCOA4, MGAT1, UQCRB, CTSS, BRI3, RAB42, LACC1, GPR34, RNF13, ATP6V1C1, RAP2B, CYFIP1, C6orf62, KCNE3, PECAM1, MERTK, SERINC1, CLTC, TRDN, HAVCR2, MRC1, PLEKHB2, SEZ6L2, SLC37A2, CTSD, IGF1, CTSL, ENG, DMXL2, PABPC4, CNRIP1, CSTB, ATP1B1, SLC40A1, CREG1, CANX, SERPINF1, OAT, OSTM1, DENND10, MARCKS, SLAMF8, M6PR, CD84, GATM, RGS1, SH3PXD2A, ABHD12, GAS7, HMOX1, ADA2, KCTD12, C1QA, SLC15A3, PDK4, SUCNR1, ABCG1, CRYBB1, ARL4C, GOLIM4, PLXDC2, FABP3, CALM3, PRNP, ITGAV, PEBP1, CTSB, GPX4, AKAP6, AKR1B1, PLXNC1, KLHDC8B, CPEB4, ATP6V1B2, AP2A2, FCGR2A, WSB1, APOE, PSAP, SDC2, SERPINB6, DOCK4, HSD17B4, TCEAL9, MNDA, PMP22, TSPAN4, MITF, GYPC, RNASE1, ATP6AP1, ATP6V1F, TLR2, TREM2, TNFRSF14, LRP1, RAB1A, SMIM30, FCGR3A, ITM2B, FTL, GNB4, TGFBR2, SAT1, SLCO2B1, ZMAT3, RAB31, PRKAR1A, VEGFB, ADAM9, CCL3, PLA2G15, FUCA1, LYSET, SNX6, SMYD3, ARL6IP1, UBASH3B, CMKLR1, NISCH, USP53, ZEB2, ADAMDEC1, IGFBP4, SDS, CLN8, TP53INP1, FCGR1A, MMD, A2M, CD163, TGFBI, EEPD1, KCNAB2, SGTB, HS3ST1, MT-ND5, MPP1, FNIP2, NPL, AP1B1, OTOA, AMDHD2, STAB1, SCARB2, BMP2K, ISCU, CCR1, FCGRT, VSIG4, TMEM144, NCEH1, MAF, ZFAND5, HSD17B14, ATP6V1G1, ATP6AP2, RASSF4, EIF4A2, NRP1

Column: media-3.xlsx-DLAM_gene_sets-Unnamed_30
Genes (257): ENO1, RPS3, ITGB7, PTMS, DHCR24, LMNB1, TPX2, H2AZ1, FDFT1, NT5C, TOP1, RPLP1, HLA-DQA1, PTPRE, LST1, HLA-DRB1, TMEM97, PDCD5, LSM4, CD52, RANBP1, DNAJA1, COTL1, RHOC, PRELID1, NHP2, HMGCS1, ALDH2, VASP, PPIB, MS4A6A, TOP2A, MARCKSL1, S100A6, HNRNPA1, MIF, GTF3A, RBPJ, MYL12B, ICAM3, MT-ND6, CD74, DNMT1, ARF5, RGS16, TUBA1B, S100A10, ARF3, DEK, RPL11, PCLAF, DBI, TMSB10, DCTPP1, MT-CO3, EEF1B2, ERCC1, MKI67, RAN, H4C3, SRSF3, RPL8, ARPC1B, RPS16, PSMC4, LGALS12, SMCO4, CKB, RPL14, NME1, BHLHE41, RPS18, JAML, PRMT1, TLN1, SUB1, DRAP1, TPM3, CD9, TPM4, H2AZ2, TRPM4, GSN, GPR84, PHF19, SNRPD1, PPA1, ADGRG1, HLA-DPA1, PSMB8, IDI1, LSM7, MMP9, GNA15, CLIC1, TLR10, APBB1IP, APRT, GAPT, CKLF, LDHA, HNRNPAB, SNRPE, HMGB2, EIF5A, DDX21, PKIB, RPS14, NDRG2, CHI3L1, EMP3, CX3CR1, PAXX, BANF1, FUT7, LTB, RAC2, SFPQ, HLA-DPB1, ACTB, RPS7, CENPF, FXYD5, HERPUD1, AKR7A2, PA2G4, AP1S2, S100A8, RPS19, CAMK1, C1QBP, NOL7, SRSF7, RPSA, RFLNB, DUT, S100A4, PPP1R14B, TSPO, TIMP1, RPL22L1, SQLE, IL1B, HMGB1, SLC18A2, PSTPIP2, ARHGAP9, JCHAIN, RPL18A, PLP2, HLA-DMA, PLEKHO1, SH3BGRL3, MT-ATP6, CBX3, FILIP1L, TYMS, HLA-DQB1, NUCLEOLIN, VIM, DCXR, FDPS, RPS2, HNRNPM, PPM1G, EBP, ASGR2, RPL4, HMGN2, BTG2, ACY3, FGL2, CDK2AP2, C12orf75, GAPDH, MT-ND3, CCDC12, CFL1, IL18, NIBAN1, CD207, TGFB1, LCP1, NUDT8, SLC29A1, PARK7, CD48, NCF1, FCGBP, ARHGDIB, MSMO1, YWHAH, PLAC8, RPL6, CIITA, PSME2, RPL23A, CKS1B, RPS5, TPI1, POU2F2, NDUFA12, HLA-DRA, CCR6, TUBB, HSP90AB1, SNRPB, ACAT2, CD1C, INSIG1, NT5DC2, ACAP1, ALOX5AP, CCT2, SDF2L1, PYCARD, EHD1, CD1E, RPL10A, MCM5, JUND, ANP32B, HNRNPA2B1, SET, APEX1, S100A9, MZT2A, ANXA1, MTDH, ACTG1, NUSAP1, AIF1, PPM1N, H3-3A, PFDN2, FCER1A, IFITM2, STMN1, CORO1A, LSP1, FADS1, RPL5, CCT5, ARPC3, IGSF6, P2RY13, ARPC2, STK17A, PRDX5, PAK1, RPL7A, ETHE1, SNRPG, SUSD3, PFN1, PTMA, EIF3G

Column: media-3.xlsx-DLAM_gene_sets-Unnamed_31
Genes (245): CLN8, CREG1, COXFA4L3, ARL4C, ZFYVE16, CYP27A1, CTSA, APOC1, ACAT2, ADAM9, SQLE, C3AR1, UGCG, PGD, HEXB, AMDHD2, NAGK, GRINA, TMEM70, ATOX1, MT2A, MYO1E, WBP2, CTSB, IFI30, PLA2G7, FERMT3, CXCL16, IDI1, INSIG1, BCL2A1, IER5L, SQSTM1, NOP10, SLC11A1, LGMN, CSTB, CEBPB, GSTO1, HM13, LAMP1, CCL3L1, PHLDA1, FDPS, PRXL2A, CYSTM1, GABARAPL1, TUBA1A, MPP1, NPL, CCL4, LIPA, SCD, FAM20C, ATP6V1F, CTSZ, PDE4DIP, RDH11, ABCC5, GNB4, TIMP3, RASGRP3, CD9, HEXA, CCL3, SOD2, CD83, C5AR1, TIMP2, RRAGC, APOE, NQO1, TCEAL9, PTCRA, ANXA4, A2M, TNFAIP2, DENND2D, SUCNR1, MT-ND5, FABP3, CST7, MSR1, ATP6V1B2, RTN4, ATP6V0D2, ZC3H12C, SOAT1, GCLM, GPNMB, CTSD, RENBP, RAB1A, LPL, ACP5, BRI3, GNPDA1, HSD17B4, GABARAPL2, FABP5, NAMPT, CADM1, CXCL8, SLC39A1, FTH1, CD52, SNCA, ATP1B1, SLC17A5, DBI, ME1, RIT1, ATP6V1D, SDS, PLAUR, RAB20, CCL20, GPX4, TNFRSF14, SIRPA, TALDO1, P2RX4, CERT1, FADS1, IGF2R, FNIP2, SPART, GYPC, IL4I1, RAP2B, CCL4L2, LGALS1, RALA, SLC11A2, WARS1, CTNNB1, ALAS1, LITAF, GCLC, LIMS1, PILRA, LAMP2, SRGN, GK, TREM2, CDS2, CD84, TGFBI, IQGAP2, ARID5B, KLHL6, SLC15A3, MGAT1, ASAP1, ANXA5, HSD17B14, TTYH3, GNS, GLUL, CHI3L1, CD63, MGST3, RGCC, TMEM144, NCOA4, GSR, GRN, PSAP, SGK1, SLC5A3, ASAH1, ABHD12, LY96, MCOLN1, TXN, HTRA1, MMP14, HTRA4, SMS, ATP6AP1, MSMO1, SLC16A10, CD68, TMEM97, TFRC, SPP1, GADD45B, LRPAP1, GLA, ITGAX, SC5D, TKT, DNASE2, GPR183, GM2A, GNA13, FUCA1, VAT1, SGTB, LYSET, ATF3, ZFAND5, ELL2, CTSL, HAVCR2, HMGCR, NUAK1, MRPS6, RHOQ, PLIN2, MAFB, MITF, RAB13, FTL, MAP1LC3B, GLMP, OLR1, SERPINI1, HMOX1, DUSP4, ATP6V1G1, ADAMDEC1, ELOC, M6PR, SDCBP, KLHL24, GOLIM4, RNF13, PRDX1, FDFT1, ATP6V0B, STARD4, SAT1, RRAGD, NEU1, NFE2L2, HMGCS1, TXNRD1, TGFBR1, DHCR7, CYB561A3, ANXA2, RGS1, LGALS3, RAB42

Column: media-3.xlsx-DLAM_gene_sets-Unnamed_32
Genes (301): ARPC2, RPN2, CNN2, MYO1F, CLEC10A, RPL34, ARPC1B, PARM1, HMGN2, HNRNPA1, HMGB2, ACY3, PIGR, RPL6, MBNL1, DOCK8, PLD4, RPS15, EZR, SUSD3, ANP32B, CD33, PPP1R14B, HLA-DQA1, IL1B, HNRNPAB, PRKDC, C12orf75, UQCRH, RPL37A, NDRG2, ADGRG5, H4C3, MKI67, RGS18, CALM2, TMSB10, LST1, TLR10, C3, RPL18A, SRM, CARD9, S100A4, MEF2C, P2RY6, RGS19, OLFML3, HLA-DMA, GRK2, CD1C, NAA38, S100B, PFN1, FKBP1A, FNBP1, RPL36, PLBD1, RPL13A, EEF1B2, CD1E, NUCKS1, FGD2, RETN, CST3, RPS8, ANXA1, NASP, CTTNBP2, ID2, PPM1N, PGA5, GLIPR1, COTL1, AKR7A2, GIMAP4, HLA-DRB1, CIITA, FYB1, APEX1, RPL27, CKS1B, TUBB, VSIR, YWHAH, HCLS1, CORO1A, PA2G4, TPX2, NCF4, ICAM3, PRPF38B, RPS16, FFAR4, RPL35, RPL31, RPS3A, HMGB1, RPS3, RPS25, GMFG, PRELID1, CCND1, CSF1R, CD207, FCER1A, CD4, EHD1, RPL14, TPM3, HLA-DPA1, CYSLTR1, MYH9, SLA, NDUFA12, ADGRG1, AIF1, IL6ST, EFHD2, CAMK1, RPL5, TOP1, LTC4S, RHOG, RPS29, RPS27, IL17RA, CKB, TOP2A, GPR84, RPS18, STK17B, MLEC, UQCR10, FGL2, PSME2, INPP5D, SIGLEC10, ARHGDIB, FCGBP, FILIP1L, PAK1, LCP1, VASP, SPN, MTDH, RPL28, PPM1G, AGR2, CCR6, RPS26, NHP2, GPRIN3, STMN1, GAPT, RPL24, ARHGAP9, ITGAM, CFL1, PPA1, GDI2, RPSA, LSM7, RPS13, RPL7A, RPL4, RPL32, HNRNPA2B1, DCTPP1, RAC1, RPL27A, TAGLN2, RB1, STK17A, VAMP8, ACTG1, RPS21, MKNK1, RPL35A, RPL10A, PREX1, MEF2A, CD74, PLAC8, HLA-DRA, CPED1, CX3CR1, NDUFAF8, GNA15, TMA7, NUCLEOLIN, ACTR2, CCND3, BIN2, TSPAN33, H2AZ2, S100A9, PYCARD, MS4A6A, TIMP1, CLTB, RPS5, PKIB, CKLF, TXNIP, RPL21, PALD1, PSMC4, P2RY13, RPL8, C1QA, RAN, YWHAB, DAPP1, NCF1, SSR1, CYBB, TMPO, RBPJ, RPL41, RPL13, COMMD6, RPS11, DEK, FPR1, OTULINL, ACTB, APBB1IP, IL18, TYMS, RPS2, RPS15A, RANBP1, CCDC85B, ABI3, RPL30, CDK2AP2, CALCOCO2, SAMHD1, RPS6KA3, NT5DC2, CAP1, PARP1, APRT, DUSP23, DUT, FCGRT, RPL3, H2AZ1, NME1, RPS23, TIPE2, RPL37, SRSF3, KCNK6, PARK7, MARCKSL1, RPS19, PTMA, IFITM2, S100A8, C1QBP, CYBA, CENPF, C1orf162, PHPT1, MT-ND1, HERPUD1, UQCRQ, HLA-DQB1, TESC, RFLNB, RNASET2, TUBA1B, PRKCA, RPS14, SNRPB, PCLAF, ALOX5AP, HLA-DPB1, ASGR2, AKNA, SNRPD1, RPLP2, ITGB7, RUNX3, LTB, ABCC4, ZFP36L2, RPL38, SH3BP1, SFMBT2, CTNND1, PLEKHO1, TGFB1, RPL23A, RXRA, ATP5IF1, ERCC1, HACD4, ALDH2

Column: media-3.xlsx-DLAM_gene_sets-Unnamed_33
Genes (27): KIF22, POLA1, NASP, MED12L, FILIP1L, KNTC1, BRCA2, MCM5, PLAT, HMGB2, CENPP, DNMT1, CEP128, CCDC18, SMC4, ATAD2, NUSAP1, MCM6, MMS22L, AGAP1, BRCA1, HELLS, KIF20B, ATAD5, TUBA1B, RFC3, EZH2

Column: media-3.xlsx-DLAM_gene_sets-Unnamed_34
Genes (364): NLGN4Y, VPS13A, TMPO, RAD18, RFC3, ANKRD36C, IPO9, RBM14-RBM4, BRIP1, XPO1, GPR137C, HPRT1, DPY19L1, TRIM37, SLC1A4, NUP58, SMC6, GLUL, CNOT10, PARP1, SRSF2, RB1, RNGTT, EIF2AK2, BAZ1B, C21orf58, E2F3, DHFR, MRE11, STAG1, MAST2, EED, TTI1, LMO7, LNPK, CNTLN, ABHD3, PRKCA, MELK, RFC1, SRSF4, SPIDR, NIBAN1, CBFB, LCLAT1, EXOC6, RNF168, NCAPG2, ZGRF1, S100PBP, SFXN1, RHEB, DNAJC1, POLA1, DTL, EFCAB11, RFX2, PRPSAP1, DRC8, RAD51AP1, YWHAQ, GSTCD, HAT1, ASPH, CEP89, NOD1, NUCKS1, SMC1A, SCLT1, USP12, PDS5B, BARD1, ELOVL5, NPAT, RFWD3, KIF2A, PRIM1, PTMA, NCAPD3, CTDSPL, ZNF43, NSD3, NSD2, FCGBP, CDIN1, AGAP1, ALMS1, DSN1, RSRC1, DIAPH1, HP1BP3, CEP128, KPNB1, TSPAN5, CHAF1A, ZRANB3, MSH3, CACNA1D, PHLPP1, MT-CO1, CTDSPL2, HMGXB4, TUBA1B, GMPS, PAK1, TUBGCP3, ELF2, DDB2, FARP1, STAB1, ITGB3BP, MAP3K20, TOP6BL, CPAP, PARD3B, SCAPER, CCP110, LIN54, RBFOX2, DHX15, RTN3, ZNF100, AHI1, VKORC1L1, REV1, FANCC, LMNB1, MMS22L, MCUB, HLTF, OXCT1, XYLB, SPATS2L, SFXN5, CHCHD3, TUBB, WWOX, METTL15, KLHL22, CEP43, C2CD3, CASP8AP2, SRPK1, SFMBT1, H2AZ2, CENPI, FANCI, GPHN, KIF15, NACA, INTS7, UBA2, USP37, CLSPN, SIMC1, IQGAP1, NUP160, LIG1, NUP205, ATP1B3, RAD51B, ATAD5, MCM3, CDK5RAP2, CBX5, NDUFAF6, DNAJC9, DNA2, RAB27A, GINS1, POLE2, TTF2, HNRNPR, PBX3, ERC2, ZNF718, DEK, POLA2, BRCA2, TOPBP1, CEP295, PAXIP1, STK32B, ORC3, TRAPPC9, OLA1, PHACTR2, CERS6, IDH2, SIK2, LARGE1, NETO2, CGAS, SRBD1, SMCHD1, ARHGAP20, POLQ, TCF19, ATAD2, FANCD2, ZNF83, MCU, HACD3, SUGP2, PKP4, ILF3, ADNP, LIN52, NUP155, BLM, BRCA1, DDX11, DLG1, RBL1, RIF1, FUT8, CENPU, PCNT, ANKRD26, PDE7A, PSIP1, UHRF1, TBCD, RABEP2, FANCL, ANP32B, MPHOSPH9, EZH2, FUS, RBBP7, EAF2, PRIM2, CHEK2, CCDC18, SUZ12, FDPS, TRA2B, SPATS2, DPYD, ANKRD36, PRKDC, LRP8, VRK1, YBX1, RDX, FAM111A, CHEK1, FAF1, KIAA0825, HLCS, CIT, NNT, MLH1, PGP, CMSS1, SREBF2, SEPTIN9, HAMP, SMC4, PAXBP1, PRIMPOL, SLC20A1, XRCC5, TPR, MAGI3, TTLL5, NUP210, BRI3BP, PLXNC1, DDX46, SRSF10, UTRN, SUPT16H, CENPK, ACTN4, IPO7, SMC5, SLF1, ZNF367, MROH1, RASSF1, NUP107, ARL6IP6, KNL1, MCM8, WDR76, GALNT10, NASP, WDHD1, CEP192, SFI1, TNFAIP8, UBAP2, MCMBP, PHTF2, ST7, TFDP1, BICD1, DUT, NDC1, HNRNPF, DPH6, MCM5, TFDP2, HNRNPH1, DNMT1, ZNF519, TADA2A, SMAD6, MGMT, PIGU, MAGI1, AFG2A, ULK4, TMEM163, DOCK3, RALY, UGGT2, CEP152, CENPP, NAP1L4, FADS1, GLMN, B3GLCT, SANBR, SLC71A2, POLD3, HACE1, CENPC, DIAPH3, FANCA, CCDC14, KIF20B, COA1, SLF2, EZR, NRP1, RPA1, CSE1L, HELLS, DERA, TACC3, KNTC1, SMC3, RPA2, TAF15, RBBP4, LCORL, MYO19, CEP57, CKAP5, POLE, CDKAL1, NFATC2IP, FIRRM, MSH2, WRN, SCMH1, ANO6, SAE1, HSP90AA1, ZNF90, TNPO3, ATL3

Column: media-3.xlsx-DLAM_gene_sets-Unnamed_35
Genes (21): RNF213, ISG15, CHIC1, IFI44, IFIT2, XAF1, CMPK2, IRF7, RSAD2, RTP4, HELZ2, ST8SIA1, DHX58, OAS2, STAT2, NLRC5, ISG20, OAS3, USP18, OASL, AKT3

Column: media-3.xlsx-DLAM_gene_sets-Unnamed_36
Genes (74): GPSM2, HELLS, CENPF, MIS18BP1, UBE2C, WEE1, STIL, CEP55, HPSE, CCNE1, UHRF1, CDCA3, GINS1, DHFR, NDC80, POLE, NUF2, DNA2, E2F8, MELK, CCNA2, SLC43A3, WDHD1, KIF2C, ASPM, PLK1, MKI67, ANLN, TK1, MCM10, RRM2, BIRC5, MCM6, CKS1B, CDCA5, FIGNL1, UNG, CKAP2, CCNE2, DUT, TRIM59, CDT1, BUB1, SMC4, RAD51, RACGAP1, ASF1B, KIF23, CENPE, AURKB, TOP2A, HMMR, TCF19, AURKA, POLE2, LMNB1, SPDL1, CBX5, BRIP1, MCM5, POLA1, MCM2, CDCA8, NUSAP1, PBK, CDK1, ARHGAP19, CCNB2, PRC1, LIG1, NCAPG2, KIF11, UBE2T, TIMELESS

Column: media-3.xlsx-DLAM_gene_sets-Unnamed_37
Genes (59): CD44, CXCL10, RBMS1, RASGEF1B, CCR7, CD300LB, EHD1, GSN, IGF2R, CRIP1, PLAUR, IGFBP5, SLC1A5, NFIL3, ALCAM, OPTN, IKBKE, CLIC4, IQGAP1, ITGA5, TUBA1C, C3, XDH, GPR65, CYBB, IFITM1, CD300LF, SLAMF8, LMNA, TMEM178A, OLR1, ATF5, TSPO, EZR, PLXND1, TNFAIP2, TMEM154, SLC7A1, ASNS, TKT, CXCL13, KCNA3, ADAM8, IFITM3, C19orf38, MAPKAPK2, SLFN5, ITGA4, CD40, MTHFD2, SLC7A11, TUBB6, HINT1, IL1RN, FGR, RAB11FIP1, IFITM2, VCAM1, GCNT2

Column: media-3.xlsx-DLAM_gene_sets-Unnamed_39
Genes (71): PLD3, SCD, MSMO1, BST2, CMKLR1, ITGAM, MAF, CD163, FTL, GATM, HMGCS1, IDI1, C3, FDPS, STAB1, RETN, TUBA1A, ACAT2, VSIG4, TMIGD3, FCGR1A, CX3CR1, CYBB, AGR2, DHCR24, MNDA, NRP1, MTUS1, ID3, SQLE, RNASET2, SMYD3, CLEC11A, CRYBB1, CCND1, NISCH, CD33, MT-ND2, MT-CYB, MT-ND5, FCGRT, INSIG1, IGF1, S100B, IDH1, PLBD1, MT-ATP6, C1QC, ID2, IFI6, FCGR3A, MT-CO3, SERPINF1, S100A9, FDFT1, BIN1, FADS1, MT-ND4, RNASE2, C1QB, SERPINB6, DAB2, MT-CO2, C1QA, IGFBP4, NPC2, FSCN1, MT-ND4L, ADAP2, MT-ND3, PGA5

Column: media-3.xlsx-DLAM_gene_sets-Unnamed_40
Genes (104): PTMS, ARL4C, HLA-DRB1, CSF2RA, SPP1, CENPF, HMGB2, ASAH1, IVNS1ABP, RPS21, RBPJ, PTMA, CD1E, HMGB1, CALM1, ABCA1, H2AZ1, LGALS1, LMO4, CYP1B1, SLC18A2, FCER1A, LCP1, CTSD, STMN1, AP1S2, LGALS3, CD9, GPNMB, CCL3, TYMS, ANXA2, JAML, LSP1, CTSB, FTH1, CD63, MMP9, APOC1, SH3BGRL3, FCGBP, CIITA, SMCO4, NAP1L1, PLA2G7, HMGN2, OLR1, HLA-DRA, HLA-DQA1, PRDX1, LITAF, MKI67, C12orf75, CD1C, BASP1, H4C3, SQSTM1, CDK1, HLA-DPA1, S100A10, HLA-DPB1, HLA-DMA, PKIB, HMOX1, CKLF, CLEC10A, RGS1, PLSCR1, TPX2, TOP2A, FABP5, ATP2B1, YWHAH, CBX3, PHLDA1, VIM, DUT, PPA1, CD74, BHLHE41, CCL4, ANP32B, DEK, CD207, CST7, SMS, TXN, HLA-DQB1, FXYD5, APOE, CD52, JUND, RAB42, PCLAF, SLC29A1, ACY3, HERPUD1, LTB, S100A6, SUB1, CTSH, CD14, RUNX3, NUSAP1

Column: media-3.xlsx-DLAM_gene_sets-Unnamed_41
Genes (124): GPAT3, S100A6, B4GALT1, BASP1, RALA, SAT1, YPEL3, JUND, CD207, TIFAB, HLA-B, CYTIP, REL, PNRC1, CDKN1C, ETS2, PTMS, CD1C, GPR183, NET1, PSTPIP2, JAK1, TXNIP, DOK2, IL1RN, PPA1, FCER1A, FABP5, GPRIN3, SLC18A2, HLA-C, HLA-DPA1, ZNF706, CREM, PLAGL1, SERPINB9, PPM1N, HLA-DOA, SMAP2, NAMPT, CMTM6, CST7, ASH1L, EMP3, ALDH2, IL10RA, SYNGR2, HLA-DQA1, CCL22, IER5, SUB1, IL7R, CLEC10A, HLA-DRB1, TIMP1, HLA-DMA, CD74, TMT1A, PRDX6, CHST2, TMCC3, CYRIA, ENTPD1, TNFRSF18, CD86, LAMP3, FTH1, NABP1, BTG1, SYTL3, HLA-DRA, ATP1B3, ORAI2, LYZ, FAM107B, HERPUD1, FGL2, TYMP, RAMP1, CXCL16, ITGB1, BAIAP2, CD1E, NIBAN1, PEA15, FXYD5, PALLD, PILRA, CIITA, HLA-DQB1, SRGN, RBPJ, PKIB, NAP1L1, MALT1, CSF2RA, H3-3A, COXFA4L3, HLA-DPB1, JAML, S100A10, CD9, DAPP1, HLA-A, CST3, PXDC1, HLA-E, GPX3, CTTNBP2, PHLDA1, MPZL2, BHLHE41, GAPDH, BID, NOPCHAP1, TSPAN33, MTR, CXXC5, CD83, IRF4, PLSCR1, IFITM2, PLEK, DENND1B

Column: media-3.xlsx-DLAM_gene_sets-Unnamed_42
Genes (95): PYCARD, CD1C, PLAC8, EBP, CKLF, RPL8, COTL1, RPL23A, NUCLEOLIN, NCF1, RPL10A, HSP90AB1, RPL18A, FCGBP, LGALS12, PRELID1, RPS18, TSPO, LTB, RGS16, AP1S2, ASGR2, JCHAIN, DBI, ACAT2, HLA-DPA1, ACTG1, RPL6, SUSD3, RPL18, GTF3A, APEX1, RPS7, FDFT1, RFLNB, CCT2, RPS14, SLC29A1, RPSA, EIF5A, RPL7A, PPM1N, APRT, LSP1, HLA-DPB1, FUT7, ICAM3, C12orf75, CORO1A, ALOX5AP, PSME2, MYBPH, C1QBP, PLP2, ACAP1, DDX21, PTPRE, CX3CR1, RPL4, APBB1IP, ADGRG1, STK17A, RPS2, RPL3, S100A4, IL17RA, IL1B, ACY3, YWHAH, RPL22L1, PPA1, FDPS, ACTB, CKB, CCR6, EEF1B2, S100A8, FILIP1L, NME1, MIF, PLEKHO1, TOP1, IFITM2, TLR10, GPR84, HERPUD1, PSMC4, VASP, MT-ATP6, PSMB8, NUDT8, PPP1R14B, RPL5, S100A9, LCP1

Column: media-3.xlsx-DLAM_gene_sets-Unnamed_43
Genes (140): HLA-DPB1, FGL2, RBPJ, IGSF6, TSPAN33, TXNIP, HLA-DPA1, FILIP1L, FXYD5, P2RY13, CKB, HLA-DMA, LSP1, CTTNBP2, PPM1N, ALOX5AP, PTMS, GDI2, BASP1, RHOG, RPS19, IL18, BHLHE41, CCR6, MYOF, S100A6, CIITA, LCP1, REEP5, PRDX5, STK17A, RUNX3, JAML, CDC42BPA, CLNK, PKIB, FGR, FBXO2, PLAC8, PEA15, LIMD2, FCGBP, SLC38A2, TLE5, FLNA, AKR7A2, SPINT2, MPZL2, GAPT, S100B, MTR, CD1C, S100A10, CLIC1, LGALS1, PYCARD, TLR10, CLEC10A, NIBAN1, SH3BGRL3, KCNK6, FAM89B, ACAP1, EHD1, GCA, YWHAH, MARCHF1, MYL12A, TACSTD2, PPP1R12A, DENND1B, PSTPIP2, PRELID1, SMCO4, SPTBN1, VASP, DSE, HLA-DRA, STK17B, CARD9, PRKCB, TRPM4, LTB, SLC29A1, HERPUD1, CDK2AP2, FUT7, TMSB10, CST3, PLP2, CD74, ICAM3, PSMB9, ACTG1, LST1, CD1E, GLIPR1, SLC18A2, COTL1, PLEKHO1, MYL12B, RHOC, CNN2, ACTB, ASGR2, PAK1, ERCC1, AP1S2, IFITM2, MS4A6A, HLA-DRB1, PPA1, HIP1, COMMD6, ARPC1B, ANXA1, C12orf75, KRT18, IVNS1ABP, S100A4, HLA-DQA1, CCND3, ALDH2, NCF1, SUB1, JCHAIN, GNA15, CD9, TEX30, CALM1, CD1A, HLA-DQB1, PFN1, VIM, JUND, FCER1A, FAM107B, HLA-DOA, CD207, SSPN

Column: media-3.xlsx-DLAM_gene_sets-Unnamed_44
Genes (348): MMS22L, TMEM97, SMCHD1, HAT1, CHEK1, CCL2, HNRNPDL, ILF2, UQCC2, BARD1, CBX5, RFC2, RAN, RFC5, DCK, CDCA7, POP7, NOLC1, FADS1, NUCKS1, XRCC2, DEK, TUBG1, HMGN1, PA2G4, TAGLN2, SUPT16H, ACY3, PDCD5, PTMA, SRSF7, ODC1, ATP5MC3, NME1, RPA2, SET, SNRNP25, CSE1L, MND1, HMGN2, CYCS, FAM111B, LSM2, CACYBP, ATAD2, FIGNL1, MYBL2, TUBB, GSTP1, UNG, SNRPF, RBL1, VRK1, E2F2, BTG3, NUDC, HMGB2, TEX30, CEP78, TRA2B, XRCC5, CAND1, HSPE1, PPIA, POLD3, LIG1, SRSF2, CDT1, HMGA1, BLM, MSH2, BOLA3, PSME2, CKB, HNRNPR, EIF5B, NASP, TYMS, LRR1, TFDP1, ARL6IP6, NME4, H2AX, DCTPP1, PSMG1, ACTB, EZH2, MRPL17, PKMYT1, UBA2, MIF, S100A4, EEF1E1, RFC3, ACAT2, HMGB1, POLA2, TPX2, LDHA, HNRNPA2B1, CASP8AP2, CHCHD2, FANCI, POLR3K, DTL, MKI67, TUBA1B, MELK, EIF1AX, SDF2L1, LSM4, KIF20B, RFC4, NAP1L4, HPRT1, MRPL11, ITGB1BP1, SLF1, ESCO2, EIF5A, RBBP7, BRCA1, MCM4, SMC1A, RMI2, MRPS26, CDC6, MCM6, SF3A3, DNAJC9, POLE3, NSD2, TPI1, HDAC2, STMN1, C12orf75, CEBPZ, CCT2, TOMM40, SAMD1, RPA3, SRSF10, BRI3BP, PXMP2, CLSPN, SNRPB, SKA2, MCM10, SNRPE, H4C3, DHCR24, VDAC1, HSP90AB1, IDH2, SMC3, CLNS1A, UBE2I, ZWINT, ATAD5, PRIM1, PCLAF, H2AZ1, HNRNPA3, LDHB, FBXO5, RIF1, PPM1G, HSP90AA1, ZNF367, SUZ12, CENPM, BRCA2, MZT2A, DSCC1, PTGES3, ENO1, LSM7, ANP32B, BRIX1, SSRP1, MAD2L1, MCM2, FKBP4, C21orf58, NCAPG, DUT, FANCA, TMEM106C, RANBP1, PAICS, NOP58, NHP2, TK1, IMPA2, PCNA, POLE4, CHAF1A, XPO1, RBBP8, HELLS, IFT25, CMC2, LMNB1, RPL39L, SRP9, MRPL57, GGH, DKC1, SRSF3, CTNNAL1, C1QBP, MRPS34, HNRNPAB, TCF19, SAC3D1, RAD51C, CENPK, MSH6, CARHSP1, PRDX2, MT-ND6, SFXN1, CKLF, CKS1B, CENPW, NUCLEOLIN, HSPD1, RBBP4, HACD3, GMNN, GMPS, SMC4, DHFR, E2F1, DSN1, SRRM1, TMPO, CDK1, GGCT, TIMELESS, MYO19, BAZ1B, SLBP, UBE2T, EXOSC9, ASF1B, PHF19, MCMBP, PPP1R14B, YEATS4, TIMCC, CBX3, MCM3, RRM2, HSPA8, SNRPD3, PGP, SMC2, PPA1, TTF2, NOP56, DNMT1, TOPBP1, CDC45, PAXX, TIPIN, NAA50, SRM, RETN, RPL35, ORC6, CDK4, RPL22L1, ATP5MC1, TUBB4B, RPA1, ALYREF, EBP, WDHD1, FAM111A, RRM1, GINS2, MCM8, SVIP, MTHFD1, SNRPG, SNRPA1, WEE1, NCAPD3, NXT1, FDPS, SLC1A5, PSMC3, WDR76, ERH, DHX15, NETO2, RFC1, HNRNPD, DDX46, SIVA1, NUSAP1, POLD2, HIRIP3, SHCBP1, MCM5, RPS26, IPO5, LSM5, SLIRP, MRPL18, ARPC5L, COPS3, PARP1, KNL1, FEN1, PSIP1, EXOSC8, LSM3, SNU13, NUP62, TMEM160, USP1, KPNB1, RAD51AP1, EIF4EBP1, CCT6A, DTYMK, CENPX, PRKDC, NUDT8, CENPU, TOP2A, PGAM1, HNRNPF, MCM7, UHRF1, CCDC85B, YWHAQ, POLR2I, SERBP1, SNRPD1, CENPH, COTL1, MRPL12, HNRNPU, FABP5, CCNE2

Column: media-3.xlsx-DLAM_gene_sets-Unnamed_45
Genes (614): CCNB1, RHEB, RGS16, CTCF, CDCA4, E2F8, SGO2, NCAPG, HMGB3, TIMM10, MCM5, CFL1, MZT2A, DBF4, MAD2L1, CKS1B, OIP5, SMC2, MTHFD1, RPA2, SASS6, CCNB2, DTL, NUDT21, BIRC5, KIF22, CEP152, MACROH2A1, NUP62, KIF14, RBM8A, GGH, DONSON, CDKN3, HAT1, FADS1, PDS5B, MIS18A, PTMA, SUPT16H, TMEM160, RFC3, BUB1B, NUP50, CD1C, HP1BP3, H2BC15, BUB3, MGME1, HMGB2, MT-ND6, TROAP, NUCKS1, COX17, RHNO1, GPSM2, CCNA2, CENPH, ANLN, CKS2, KIF20B, PAICS, DLGAP5, STIL, UBA2, KIF23, BUB1, MIS18BP1, LDHA, RBBP8, C21orf58, PSMC5, NETO2, NUF2, SNRNP25, TCF19, USP1, HTATSF1, MRPL18, RIF1, RECQL4, HMMR, CCDC14, CKAP2L, RBBP7, TMEM106C, KHSRP, MMS22L, NUCB2, CDK5RAP2, TOP2A, PCNT, TPR, MASTL, HNRNPDL, SFPQ, DIAPH1, H2BC9, DSN1, SLC2A4RG, SNRPE, MRPS16, CCNE2, FAM111A, ANP32B, TTF2, AURKA, MAZ, PRDX2, HNRNPA3, SPAG5, HNRNPA2B1, FBXO5, HNRNPU, NEK2, BTG3, PSMD2, PARP2, NIBAN1, CSE1L, RRM2, JPT1, IFT25, LBR, CENPA, PPM1G, HNRNPUL1, POLE4, TUBA1A, CARHSP1, STK17A, PLK4, PPP1CA, SAP30, RMI2, KNSTRN, GMNN, SRRT, DDB2, PRR11, PSMB2, CBX5, ALYREF, PGAM1, YWHAE, CDCA3, SUB1, CKLF, NOP56, ATAD5, UBE2S, H1-5, BRD7, UBALD2, RCCD1, PPDPF, DYNC2I2, TMEM97, SAE1, NRM, DEPDC1B, PRC1, HLTF, KIF18A, BRCA2, CENPN, COPRS, RAD51C, B3GNT5, KIF15, RPA1, CENPC, ACTL6A, H2AZ1, MCM10, CMC2, RACGAP1, EBP, YEATS4, TCP1, VDAC3, TUBB, PSME2, C9orf40, UQCC2, H2AX, FIGNL1, MSH2, SRSF10, CDC45, PSMG2, MELK, PTBP1, CDKN1A, BCL2L12, HSP90AA1, E2F7, SGO1, TAF15, MCM8, MRPL51, BAZ1B, SNRPD3, HELLS, LSM4, HPRT1, CEP78, NUCLEOLIN, ENHO, TRIOBP, BRI3BP, EZH2, FDPS, TMEM14B, RANGAP1, YBX1, H1-2, SACK1D, SLC29A1, TPI1, HNRNPA1, WEE1, SMCHD1, DNMT1, TUBG1, COMMD4, KIF2C, BLM, HMGN1, KIF11, PRKDC, SMC6, KIF4A, CENPU, DHFR, GNB2, CCDC167, PSMA7, HMGA1, GEN1, PSMA4, ENO1, CENPX, RANBP1, MTFR2, CDKN2A, RAD23A, NUMA1, NASP, ATAD2, HAUS8, PAXX, KNTC1, TRIM28, INSIG1, MAGOHB, SPC24, ASF1B, HNRNPF, ID1, SNRPB, TRIP13, NCAPH2, IRF2BP2, KPNA2, AP1S2, TPX2, PKMYT1, SRSF3, NDC80, WDR76, PMF1, PKM, TK1, BARD1, PTTG1, FEN1, CEP350, RBL1, RPL39L, ENSA, RFC4, DEK, HMGN5, CENPL, ARHGAP11A, TYMS, COA1, PIN1, FADS2, RNASEH2C, ARHGEF39, PBRM1, XPO1, ORC6, RRM1, PSIP1, UHRF1, CCNF, TFDP1, SNRPA1, MCM6, HNRNPH3, KIF20A, RBBP4, SF3B2, GTSE1, CDC25C, MCM3, LSM8, PLK1, ESPL1, E2F2, HNRNPH1, HNRNPM, SF3A3, CALM3, DCTN3, NAP1L4, MYBL2, TUBA1C, MND1, CKAP5, FAM111B, IPO9, NUP155, NONO, LMNB2, RAD21, ARPP19, DDX39A, NDC1, MXD3, SPC25, DIAPH3, ESCO2, CCDC34, TRNAU1AP, CDKN2D, MEA1, MCM4, UBE2I, ZWINT, FANCI, SUZ12, GSTP1, DHX9, RAB8A, ZWILCH, FUS, KIF5B, TPM3, ITGB1BP1, LMNB1, MBD2, CLSPN, CBX3, HMGB1, PGP, COX8A, UBB, SRSF7, NCAPH, NUDT1, SNRPG, CENPF, RBX1, ASRGL1, ECI1, PPIA, KPNB1, SRP9, HMGXB4, NRGN, DNAJC8, FOXM1, TRIR, ANXA1, ENY2, MIF, TMEM109, SNRPD1, NCAPG2, PCLAF, CCP110, PNRC2, HAUS1, KNL1, RBM25, SHCBP1, CACYBP, HIRIP3, EXOSC8, DNAJC21, PSMC3, BANF1, FANCD2, ARL6IP1, H2AZ2, DCP2, TOPBP1, HNRNPR, RABL6, CKAP2, BHLHE41, SNRPF, SKA3, IDH2, HINT2, FDFT1, SRSF2, SSRP1, AURKB, TUBB4B, PXMP2, ANP32E, ILF3, HADH, CEP57, LSM3, SKA1, FKBP3, RAN, SKA2, ITGB3BP, GAPDH, SLC25A5, PARP1, CCDC18, UQCC3, ERG28, SUMO2, CHCHD2, RPSA, GMPS, HNRNPD, ECT2, MRPL11, CENPW, ZDHHC12, GNAI2, EMC9, ARHGAP11B, CCT5, CTNNAL1, DSCC1, DEPDC1, SVIP, CCL2, UBE2T, POLA2, KIF18B, COQ2, KHDRBS1, PCBP1, NUDT8, CDCA5, AKR7A2, TAGLN2, EXOSC9, S100A8, RECQL, BRCA1, THRAP3, PA2G4, VRK1, CDC20, CDT1, NFATC2IP, NME4, CDK1, ALDH7A1, GPAA1, CNTRL, HSPD1, SRSF4, ACYP1, TMEM258, POLQ, GINS2, LSM5, RUNX3, STMN1, CHEK1, SMC3, PRIM1, ILF2, CDCA2, ERH, SAPCD2, NSD2, ID2, ZFP36L2, MZT1, SAMD1, CEP55, CIT, RALY, CDC25B, KIFC1, DUT, HMGN2, YWHAQ, MCM7, SPDL1, TRIM59, POLA1, POLD3, RFC1, KLF6, CENPK, PTGES3, ACAT2, SEPTIN7, TMEM107, TPGS2, KIF2A, CENPS, KMT5A, SMC1A, DTYMK, RFC2, SMARCB1, DNAJC9, NCAPD2, PABIR2, CBFB, HJURP, CHD4, NCAPD3, XRCC6, XRCC5, RPA3, CHAF1A, TUBA1B, EIF1AX, PARPBP, RAD51AP1, TMPO, TIMELESS, CDKN2C, CENPP, MKI67, TACC3, CENPM, RBMX, ANAPC11, ACOT7, JADE1, COPS3, POC1A, H2AC12, INCENP, SIVA1, HDAC2, DCK, FANCA, HDGF, H1-3, CENPE, PAFAH1B3, IFI16, MRPL27, LIG1, H2AC20, UBE2C, MZT2B, RFWD3, SLC25A1, SQLE, SMC4, SAC3D1, MCUB, RDX, TTK, TRA2B, VPS29, SLBP, CDCA8, HNRNPAB, PHF19, BRIP1, SET, PIF1, ASPM, FXYD5, GGCT, MT-ATP6, H4C3, DERL3, H1-10, BAX, RPS27L, GINS1, CIP2A, DHCR24, GUSB, G3BP1, PRDX3, SRRM1, H3-3A, LSM2, VIM, COX20, MPHOSPH9, CDC6, PCNA, H1-4, YWHAH, NUSAP1, LRR1, EIF4A3, EIF5A, CALM2

Column: media-3.xlsx-DLAM_gene_sets-Unnamed_46
Genes (367): HNRNPUL1, EXOSC8, CCNA2, CENPE, H3-3A, FANCI, ARPC2, DNAJC8, VSIR, SGO1, TRMT112, ANAPC15, RUNX3, YBX1, RCBTB2, MZT2B, SNRPF, CELF2, SRP9, NDC80, H3-3B, SMC4, FADS1, PCLAF, SET, TPX2, TUBA1A, ANP32E, LDHA, TXNDC12, KIFC1, UBB, PRR13, CDCA2, PLIN3, HMGB1, DNMT1, CLIC1, TYMS, CDC42, HNRNPH3, RPS27L, LRRFIP1, GPSM2, LYZ, KMT5A, GNG5, DDX39A, MSMO1, MAZ, SNCA, CCAR1, HNRNPA2B1, ARHGAP11A, CDCA8, CKS1B, MZT2A, IRF8, DEK, CKAP2, SMC1A, GGH, PRR11, HNRNPD, TMPO, ECT2, NEK2, CIP2A, CDKN3, TPM3, RAN, JPT1, GNB1, GTSE1, DCAF7, KIF5B, G2E3, EBP, TMEM97, EMP3, HDGF, RACGAP1, HNRNPM, TK1, COX20, HERC5, CENPM, ACTR3, H2AX, BARD1, KIF22, ANP32B, H2AZ1, CENPK, KNSTRN, SPC24, HP1BP3, HNRNPA1, KIF11, BZW1, CENPW, CDK2AP2, DDX6, IQGAP1, CDCA3, MIS18BP1, DDX21, PSMC3, INCENP, MAD2L1, YWHAQ, PTTG1IP, SHCBP1, KIF20A, PIF1, TUBA1C, DTYMK, IDH2, NPTN, DCP2, MELK, PTMA, CCNF, TUBB, BRCA2, KIF2C, HJURP, SPDL1, APBB1IP, PSMA4, FUBP1, TPM4, STMN1, RAC1, ERH, NUCKS1, CKAP2L, MRPL51, NASP, UBE2S, KIF20B, KIF4A, KIF14, ATP5IF1, KPNB1, DIAPH3, MRPS18C, CFL1, B3GNT5, PTMS, FDPS, PPIA, ERG28, SNRPB, DEPDC1, TROAP, YWHAH, INSIG1, BIRC5, LGALS1, ILF2, YWHAE, CENPA, BTG2, TTK, CHCHD2, DLGAP5, CCNB1, ZWINT, TOP2A, HNRNPC, FOXM1, MZT1, CBX5, SUN2, KIF18A, BRI3BP, SNRPA, UBE2F, PPP1CA, ACAT2, LSM3, BUB3, RPL39L, CCNB2, RBBP7, TUBA1B, VDAC3, CDKN2C, KIF15, ARL6IP1, TIMM10, HMGB3, ASGR2, RBM8A, TRIOBP, COX8A, UBE2C, ALDH7A1, CCNI, RANGAP1, PTTG1, HMG20B, NUDT1, ARPC3, NCAPH, DYNLL1, ODF2, IK, HNRNPDL, NUF2, ANLN, BAZ1A, RPA3, HMGN5, RNF26, YWHAZ, GLRX5, PRRC2C, TUBB4B, KHDRBS1, CNIH4, PSMB3, SMC2, CBX3, NUSAP1, HMGCS1, MT-ND6, ALYREF, HNRNPA3, KPNA2, POLE3, SAPCD2, TTF2, ENY2, PCNT, ANXA1, LSM5, RAC2, LSM4, RCCD1, SNRPD1, H1-2, ACTG1, SKA2, HNRNPR, CCT5, CENPF, MTHFD2, LMO7, GPR183, TMEM106C, IRF2BP2, NCAPG2, EMC9, SQLE, DCTN3, PARPBP, PLAC8, KNL1, PSMD2, AURKB, CKS2, LSP1, XRCC6, TMEM160, CCDC18, HSP90B1, BCL2L12, FDFT1, UBALD2, SFPQ, GSTP1, EIF5A, DCK, RNASE2, RNF5, CKAP5, H2AZ2, CALR, SON, ENHO, HMMR, SEPTIN7, DAZAP1, RAD21, CEP350, HSD17B11, SPAG5, PSME2, HMGN2, VIM, CDK5RAP2, ASPM, DHCR24, H4C3, BHLHE41, MKI67, BANF1, CDK1, SACK1D, AP1S2, PTGES3, GNB2, ZDHHC12, NCAPD2, UQCC2, CALM2, DCXR, CDKN2A, MTPN, XPO1, SNRPG, HMGN1, HMGB2, ITGA6, PSMB6, DEPDC1B, ANP32A, TMEM71, ANAPC11, ENSA, CDC20, GAPDH, HNRNPH1, LMNB1, SRSF7, PLK1, S100A8, SNRPD2, SRSF3, TPR, HNRNPK, SNRPA1, CIT, PHF19, CNTRL, BUB1, TOP1, SNRPE, HADHA, SCLT1, CEP55, CDC25B, GNAI2, TMED9, HMGCR, TACC3, ASXL1, RBMX, KIF23, S100A9, EIF4G2, PRC1, BUB1B, CCDC88A, DBF4, CENPN, MT-ATP6, MS4A4A, IDI1, CALM3, SGO2, AURKA, LBR, ACTR2, NCAPG

Column: media-3.xlsx-DLAM_gene_sets-Unnamed_47
Genes (301): CORO1B, EIF4A2, ATP6V0A1, RNF130, SLC67A1, MAF, PRDX1, LYSET, CFLAR, B2M, EIF3E, PLD3, CTSL, N4BP2L2, CHCHD10, FAM20C, LGALS3, S100A11, HLA-DPB1, RABAC1, ATP6AP2, FUOM, ABCA1, RPL5, HLA-DRA, TEX264, PRNP, TTYH3, HMOX1, MGAT1, ZEB2, MCRIP2, USP53, HLA-DMB, CST7, DNASE2, M6PR, C3AR1, CXCL16, SGPL1, TNFSF12, PDE4DIP, PLXDC2, TXNIP, PEBP1, RESF1, LGALS1, ADAM28, RPS27, IGF1, GATM, SERPINB1, TPST2, ATP6V1F, LRP1, NBDY, FCMR, LY96, MXD4, CREG1, CPVL, COMMD6, STAB1, DOCK4, PFDN5, SRGN, GLMP, GRN, ACER3, EVI2B, ZMAT3, CD68, APOC1, CASP1, SLC7A7, KCTD12, SPP1, PNRC1, SAT1, RNF13, CCND1, HLA-DQA1, FABP5, DNPH1, SOD2, MARCKS, CTSC, SQSTM1, TYMP, NICOL1, TIMP2, SAT2, CREBRF, TAF7, TYROBP, DSTN, KCNK6, RNASET2, BST2, SH3BGRL, SDCBP, PTPRE, SLCO2B1, SUPT4H1, FCGR3A, EIF4B, CD86, NACA, HM13, CTSA, C1QC, NCOA3, CD14, LIPA, ADISSP, UBC, CTSZ, CYFIP1, MS4A7, RAB42, LYZ, RPL12, BLVRB, IDH1, GPR84, SERPINF1, CCDC85B, UQCC5, FOXN3, BRI3, SLC7A8, TGFBI, TRPM4, CEBPD, CDK6, CD36, MRC1, LIMD2, IL10RA, NCF1, CCNG2, ADA2, MT-ND5, SLC15A3, CD84, APRT, C1QA, CAPZB, GRINA, FCGRT, BTF3, CEBPB, BMP2K, RNASE6, EVI2A, SERPINB9, ADAMDEC1, CCL3, SERPINB6, ISG15, MSR1, NRP1, ITM2B, SNRPN, SLAMF7, PMP22, FSCN1, LRMDA, PPM1N, NPC2, CLN8, NOP10, TLR2, CTSS, RAP2B, SARAF, EID1, GM2A, A2M, BID, RSRP1, ATP6AP1, CD163, PYGL, VSIG4, PILRA, NAIP, EEF2, IL1B, LAMP1, CCR1, PSAP, PLA2G7, CKB, NINJ1, PABPC1, BEX4, NCOA4, PEPD, PRKAR1A, TGFBR2, GSTM3, FCER1G, TRAPPC6A, CMKLR1, ENG, GNS, CST3, TMEM106A, RAB32, ADORA3, ID3, EEF1A1, GPR34, MARCKSL1, ATOX1, HLA-E, CNFN, TNFRSF14, ATP6V1G1, ITGAX, ENTPD1, MAFB, SLAMF8, CTSB, UQCR11, AGR2, ALKBH7, ANOS1, WDR26, IGFBP4, BIN2, FAM162A, FCGR1A, EIF1, CSTB, LMO2, ATP6V0E1, IFI6, CD4, CCL4, ATF5, RPL34, ATP1B1, ASAH1, RPS27L, HLA-DQB1, A1BG, RPL35A, SMYD3, S100B, FCGR2A, CISD3, MTUS1, NPL, C5AR1, LPAR6, FTL, HAVCR2, WSB1, TIPE2, HSD17B14, ARL4C, SELENOP, NME3, SNAP23, TREM2, CREM, FTH1, LGMN, RACK1, NABP1, CTSD, FERMT3, FCER1A, RPL10, TCEAL8, PGLS, FUCA1, COMT, LTB, SLC11A1, CD9, LACC1, GAS7, GPNMB, DAB2, CD63, SERINC1, TCEAL4, COX14, RNF149, ZFP36L1, APOE, HEXA, TXN, TGFBR1, RPS13, MYL12A, SH3PXD2A, TMIGD3

Column: media-3.xlsx-DLAM_gene_sets-Unnamed_48
Genes (96): LY6E, NMI, HELZ2, OAS1, PPM1K, HLA-B, APOL6, CHMP5, STAT2, CMPK2, IRF7, TRIM56, DRAP1, LGALS9, USP18, SSB, IFITM3, RSAD2, IFITM2, TMSB10, IFI6, TRIM5, ISG20, RABGAP1L, IFIT2, B2M, PARP14, CKB, HERC5, IFI44, PSMB9, FGL2, TYMP, TFEC, IFI44L, UNC93B1, DNAJA1, IFI35, IFITM1, UBE2L6, TRIM22, DDX60, SHISA5, MX2, MARCKS, OASL, HLA-DRB1, IFIT3, DDX60L, HERC6, EIF2AK2, HLA-DPA1, BST2, OAS3, MNDA, EPSTI1, PNPT1, GMPR, RTCB, STAT1, SP110, HLA-C, SAMD9L, CCL2, SHFL, IFIT1, NT5C3A, PSME2, ZC3HAV1, PML, TNFSF13B, MT2A, C1QA, XAF1, TRIM14, ISG15, TRIM25, ADAR, PLSCR1, RNF213, TIMP1, DTX3L, MX1, HLA-E, OAS2, TENT5A, PARP9, RIGI, IFIT5, LAP3, XRN1, SIGLEC1, IFIH1, SAMD9, TNFSF10, IFI16
